Paper: PMC4875994
Source: Rummagene, which extracts columns of genes from supplementary tables. Genes are given as human symbols even where the study used another organism, and not in the table's order.

Column: ECAM2016-4867092.nxml--Gene
Genes (5): DGAT2 FABP4 GAPDH PPARA SREBF2
